Source: Rummagene, which extracts columns of genes from supplementary tables. Genes are given as human symbols even where the study used another organism, and not in the table's order.

Genes (128): PA2G4 DKC1 FOSL1 SMN1 SRSF2 ENO1 RPL5 RCC1 RPS19 NME2 UXT RPS6KA2 DDX5 RPS16 HMGA1 AIMP2 NPM1 CEBPZ RPL32 RPS20 RPL27A EIF4A1 PRPS2 PSMB1 EIF4E E2F1 DDX18 PHB1 EIF2S1 CSTB PPIA TFRC PRDX3 YBX3 TYMS RPS13 SLC39A6 IMPA2 FXN TP53 MSH2 ODC1 PREP APEX1 MRTO4 UBE2C HSPA4 CDC25A NME1 BAX HSPE1 EXOSC8 SLC25A3 RPS5 RPL19 NUCLEOLIN RPL26 CCNB1 PAX3 DDX10 POLD2 RPL10 PSMG1 METTL1 SNRPB CBX3 MTHFD1 RPS17 NRAS SRSF7 RPL27 RPL13 E2F3 TK1 DPY30 HNRNPA1 HSPD1 GNL3 CAD FASN GAPDH CCND2 SHMT1 PPID IRF9 SRSF1 CCT5 EIF3C TERT AKAP1 LTA4H LDHA HSPA9 PYCR1 H2AZ1 RPL3 PTMA CDK4 EIF4B PCNA RFC2 BCAT1 HSPA8 SRM NAP1L1 UCHL1 TXN SNRPD3 CTSC DBI TOP1 SURF6 CDC25C RPL9 RPL22 CKS2 EMP1 MAT2A MYCT1 RIOX2 NBN CCKBR ID2 HNRNPA2B1 NUP155 MGST1 PPAT PINK1
Column: 12964_2020_604_MOESM3_ESM.xlsx-GSEA_official_gene_set-DANG_MYC_TARGETS_UP
Caption: the TCGA data portal (https://cancergenome.nih.gov/). The Limma R package identified 7667 differentially expressed genes, 7**2**  Additional file 2: Supplementary table 2. The correlations between FBXL6 mRNA expression and MYC target genes

Genes (30): APP ERBB2 LAMP1 MSN SFXN3 SERPINE1 PTPN1 HMOX1 LAMC1 NDRG1 ID3 RARA ARPC4 CDKN1B DNTT TGFB1 GTF2H2 ITGB1 ZFP36L1 VHL MYC ALDH9A1 PDGFB TMEM126A PTPA ACP5 CSDE1 CDKN2B ILK CEBPA
Column: 12964_2020_604_MOESM3_ESM.xlsx-GSEA_official_gene_set-DANG_MYC_TARGETS_DN

Genes (73): TXN UBE2C HSPD1 RPS20 RPL27 TP53 APEX1 PSMG1 GAPDH RPL27A RPS19 YBX3 DDX5 PSMB1 RPL26 AKAP1 RPS16 CKS2 PINK1 IMPA2 HMGA1 RPL19 EMP1 NPM1 RPS13 MTHFD1 RPL9 DPY30 RPL10 MRTO4 SNRPB HSPE1 EIF3C ID2 RFC2 RPS5 SMN1 SRSF1 UXT CEBPZ SRSF7 PYCR1 RCC1 GNL3 SURF6 PPID NUCLEOLIN NME2 NME1 EXOSC8 IRF9 PPIA PHB1 RPL3 METTL1 CCT5 BAX CDC25A RPL13 CSTB HSPA4 SRM CCNB1 RPL32 NBN RPL22 TOP1 DDX18 SHMT1 RPS17 RPL5 PA2G4 SNRPD3
Column: 12964_2020_604_MOESM3_ESM.xlsx-FBXL6_and_MYCtargets-DANG_MYC_TARGETS_UP

Genes (13): PTPA ALDH9A1 CEBPA ZFP36L1 ITGB1 NDRG1 CDKN1B CSDE1 TMEM126A MYC ACP5 ILK ARPC4
Column: 12964_2020_604_MOESM3_ESM.xlsx-FBXL6_and_MYCtargets-DANG_MYC_TARGETS_DN

Paper: PMC7310287
